Paper: PMC6392117
Source: Rummagene, which extracts columns of genes from supplementary tables. Genes are given as human symbols even where the study used another organism, and not in the table's order.

Column: CGE-95-368-s003.xls-Foglio1-Gene
Caption: Appendix S3: de‐novo variants identified in the affected twins by whole exome sequencing analysis  Click here for additional data file
Genes (131): SLC22A23, SERPINB2, DGKH, CNOT1, ANKRD26, SPMIP9, RALGAPA1, FOXP2, RNF212, CACNA2D1, HLA-DQA1, MUC3A, PPM1L, LRRK1, KIR2DL3, OPHN1, KLF8, GOLGA5, HLA-DRB1, SLC25A5, PPP4R3A, ANKRD1, UBE2L3, ESCO2, ABTB3, IL6ST, COL13A1, CLASP2, LDHA, SVEP1, TRPM7, DSC1, CCDC40, CCDC93, CEACAM16, ZNF98, ATXN3, KCNH1, MME, ZNF567, VPS26A, RYR2, PHF3, KCNJ12, SMOC1, TRPV1, BLMH, DPP6, SLC13A4, ARHGAP20, HFM1, STIM2, SIGLEC10, BRWD3, POU3F1, YES1, NKAIN2, CSNK2A1, PDE4DIP, ZNF717, USP39, RABGGTB, INTS6L, FADS6, CYP4Z1, DGCR2, RBPJ, HLA-DQB1, EYS, NEDD1, NF2, NAPB, CYB5R2, TMPO, PRR13, VTA1, LGALS9C, PPFIA2, CLIP1, MTAP, TBX2, TSHR, CRACD, ABCA7, SPAG8, NRXN1, TSGA10, ADTRP, SERPINB5, ZCCHC2, SCAMP5, CUL4B, AKR1D1, KRT38, ITFG1, ATP8A1, DACT3, DMD, NOP9, F13A1, ATP13A5, TBC1D7, MORC1, HLA-DRB5, APTX, RIN3, MROH5, SPATA31C1, RPUSD2, NOTCH4, TTN, SPG11, TTC17, RAI14, ANKRD36, PKN2, BDP1, CATSPERT, KIAA1217, TSEN54, BPTF, CFAP54, BRD8, CPS1, ZNF530, DGKB, CIP2A, USP8, RIMBP2, SKOR2, FOCAD

Column: CGE-95-368-s001.xls-Foglio1-Gene
Caption: Appendix S1: autosomal recessive variants identified in the affected twins by whole exome sequencing analysis  Click here for additional data file
Genes (28): RALBP1, HLA-DRB1, STAT1, PAK3, HLA-DRB5, ADGRG4, ZNF717, NOP9, ADAMTSL2, DCP1B, HLA-B, LIG1, MAMLD1, HS6ST2, VTA1, HOMEZ, HYDIN, PCNT, NOTCH4, VCF2, CCDC120, CCDC6, NHSL2, BPTF, KIAA1671, PDIA4, BRD8, PTCHD3

Column: CGE-95-368-s001.xls-Foglio1-Transcript_HGNC
Caption: Appendix S1: autosomal recessive variants identified in the affected twins by whole exome sequencing analysis  Click here for additional data file
Genes (31): ADGRG4, CCDC120, LIG1, PTCHD3, NOTCH4, DCP1B, STAT1, ARMCX5-GPRASP2, ADAMTSL2, MAMLD1, PDIA4, VTA1, PRAG1, RALBP1, BRD8, DHRS1, HLA-DRB5, NHSL2, PCNT, PAK3, KIAA1671, C12orf56, ZNF717, VCF2, HLA-B, HLA-DRB1, HYDIN, BPTF, CCDC6, HOMEZ, HS6ST2

Column: CGE-95-368-s002.xls-Foglio1-Gene
Caption: Appendix S2: X‐linked recessive variants identified in the affected twins by whole exome sequencing analysis  Click here for additional data file
Genes (6): PAK3, MAMLD1, HS6ST2, NHSL2, CCDC120, ADGRG4

Column: CGE-95-368-s002.xls-Foglio1-Transcript_HGNC
Caption: Appendix S2: X‐linked recessive variants identified in the affected twins by whole exome sequencing analysis  Click here for additional data file
Genes (7): MAMLD1, PAK3, ARMCX5-GPRASP2, NHSL2, ADGRG4, HS6ST2, CCDC120
